Paper: PMC12358323
Gene lists read by software from the paper's tables and supplementary files (Rummagene). Names were converted to human gene symbols, whatever the organism studied; row order is not kept.

Column: pore-31-1612085.nxml-TABLE_2-Gene
Genes (8): ATM, CBL, CDKN2A, FBXW7, IDH1, SETD2, TET2, TP53
